Paper: PMC7877913 (part 5 of 5)
Gene lists read by software from the paper's tables and supplementary files (Rummagene). Names were converted to human gene symbols, whatever the organism studied; row order is not kept.

Column: elife-59629-supp30.xlsx-CG_SOr3-CG_SSIr2-in_both_lists
Genes (446): CDK8 CDKN1B STAG2 NPIPB13 DIRAS3 ZNF135 HAPLN4 PNKP PHF6 FGFR3 ARHGEF16 CHST12 PSEN2 HIC1 PPP2R3B FOXG1 AP1B1 NPTX2 EIF1AX OR5AK2 KLHDC8A WDR18 GJA3 LIN54 SPOP TAS2R38 ZNF750 PIK3R1 GFPT2 OR4D1 ACKR3 PRR23C IDH2 SLC41A1 FOXP2 EME2 AXIN1 MESP2 ITPRIP CHEK2 OTX1 OR1C1 BPIFA1 SLC6A18 LRRTM2 HLA-A NCK2 SYT7 CRHR2 PUF60 OR10G8 NDST1 CHRM4 MTG2 PPM1D PCDHGB1 PIK3CA GSDME NEUROD6 NRAS PCDHGA5 TRDN PROM2 SLC46A2 SLC45A1 ASMTL TGIF2LX SLC20A2 VHL GPR26 PRF1 TBR1 SLC2A1 SOX9 RBM4 SPATA20 CTNND1 ZNF71 PDE6B ACVR2A MSN CETP PRLHR MYD88 ZNF276 EHD1 RIT1 SMAD4 RSPH14 FAT1 RAD50 CALB2 ZNF92 AMIGO3 ERBB2 BARHL2 OR1F1 NRROS MAPK13 PLBD2 YTHDF3 NPIPB3 CYP4F2 DUSP16 PCDHA9 B2M TBX19 OR2T34 RUNX2 CACNB1 YLPM1 SKOR2 IGSF21 KCNN4 S1PR5 SLC35F3 NF1 HLA-B ENTPD2 SPPL2C PPP6C FH AKT1 ZNF629 SLCO4A1 CHRNB2 CACNG2 PRAMEF2 LRRD1 BCL11A OR2W3 SLC7A10 LRRC8A MSH2 FASTK ZBTB26 KCNG4 THBD BIN1 OR4C3 HID1 GJB4 CHRNG KCNN2 KRT15 SLITRK1 PNISR OR5AU1 TBC1D24 DAGLB FAM222B GJA8 CNKSR3 PTEN FBXW7 LMAN1 BCOR OPRL1 SLC6A20 APC ZNF319 NF2 PCDHGA12 CTNNB1 PRR5 SERPINA6 DHCR7 CSNK2A1 SERPINA5 PRAM1 FOXI1 TBX10 NGFR HS3ST3A1 GP1BA TREML2 TGFBR2 SPRED1 BAP1 FZD2 TBP HOXD10 BTN3A1 SLC47A1 KLHL23 STK11 EGFR FUS CDCP2 MEN1 KRTAP5-4 CIAO3 SMARCB1 SLC25A6 CCDC116 EIF2AK1 SOX1 EEF1D CPN2 LHFPL3 SLC26A6 TBL1XR1 SF3B1 HNRNPR ALPL RBM10 BIRC3 BRAF LUC7L2 MYADM OR5B2 TRPV4 OR2C1 SLC5A2 RB1 UPF3B SLC16A3 GRM6 RNF43 GSDMB SEC14L4 SIX6 ADRA1B KRT85 CTCF BPI GPR108 NTNG2 MED12 CDC7 SLC2A8 MOS JAK2 SARDH MLH1 KEAP1 SNX8 ATRX ANKS3 CYLD PCDHGA9 PIK3R3 MGA PCDHA11 TMEM79 NXN ATP2B3 ZNF813 DLL1 C5AR2 ZNF503 MFAP3L MAP2K4 HOXD3 NFE2L2 ST3GAL1 MTNR1A S1PR3 GP5 FBXL18 FEM1A UBC EZH2 CEP83 BTBD17 CDKN1A B3GALT1 RNF6 PBRM1 BMPR2 SUZ12 HSPA2 QSOX1 PRSS38 BDKRB2 KRT82 CRISPLD2 CDH1 RPS6KL1 OR11G2 MMP14 OR1G1 HSD3B1 GABRD CACNG5 PTPN11 RTN4RL1 HCRTR1 IWS1 HOXA11 ANGPTL2 KCNC1 ARID1A SLC45A4 OR2A5 BRD7 P2RY2 IDH1 NCOR1 MATR3 TGFBR1 LHFPL5 LMX1B RHOA ABHD17A KMT2D RHO OR8B12 GPR31 OR10H2 NOVA1 ASXL1 CYP27A1 KCNJ11 TP53 ZNF14 TRIB2 TMEM214 MRGPRX1 TET2 ZRSR2 SLC1A7 FOXD4 CDC73 TACR1 SLC22A14 CYP4F11 BCO1 GAA SLC22A11 ABCG8 ACTL9 CCR7 EHD4 CASP8 CBLN4 USP45 IL12RB1 NMUR2 ARID2 ZNF517 ZC3H13 WT1 TSSK6 MAP2K1 PGGHG CX3CR1 TNK1 NSUN6 PNCK AQP7 KDM6A HRAS ZNF730 YAP1 TAS2R1 OR6M1 GRPR CDK12 IRF3 SMARCD2 OR10G7 PRR5-ARHGAP8 KRAS LCOR RGR OR10H1 IRF2BPL H3-3A OR10P1 KCNJ5 CCNJL STC2 EHD3 SRSF2 TFAP2D KMT2C RPN2 GNAS TMEM130 OR2A2 OR6C65 PTCH1 EXT1 CLCN7 FAAP100 TSC1 OR2B11 TBXA2R TSC22D2 MAX DMRT3 PACSIN2 RASA1 RAC1 PRKACG TCF12 AGBL3 ACTA1 U2AF1 CCDC66 GIGYF2 CDKN2A IFT57 TCF7L2 SMAD2 SETD2 SLC18A3 CRP CBX6 EP300 ZNRF4 CCR4 ENG ST8SIA5 CRMP1 AMER1 PRB3 ATM PGC SLC8A3 SLC34A2 ITGA11 MYCN KCNK3 PCDHGA3 MLLT3 EGR4 FOXL2 ADGRG3 SLC24A3 IRGQ MSH6 MSL2 NLRC3 VSIG1 TRIM50 OR2A12 VIPR1 SSTR5 OR4X2 FUT1 SENP6 ENPP7 TMEM266 SLC9A3

Column: elife-59629-supp3.xlsx-Supplementary_file_3-ZHOU_list_32_of_112_gene
Caption: restriction that we have excluded genes with rSMN <0.5 to eliminate OGs and TSGs (**Supplementary file 3**)  Comparison of the list of negatively selected genes, CG2SD_rSMN > 0.5 with the lists of negatively selected genes (WEG, ZHOU, ZAPATA, PYATNITSKIY), defined by Zhou et al., 2017, Weghorn and Sunyaev, 2017, Zapata et al., 2018, Pyatnitskiy et al., 2015, respectively as well as the list of genes (De Kegel) identified by De Kegel and Ryan, 2019 as broadly essential genes.Negatively selected genes discussed in detail in the present work are highlighted in dark green background
Genes (32): MTNR1A TBP MLLT3 OR8B12 HOXD3 PCDHGA3 OR1F1 OR5AK2 DAGLB MRGPRX1 ITGA11 KCNK1 OR2A2 SLC9A3 OR10G7 WDR18 PCDHA9 MESP2 OR1C1 ACKR3 OR4C3 OR1G1 SLC6A20 OR2A12 IRF2BPL OR4X2 PPP2R3B SLC8A3 SLC45A1 OR5B2 AP1B1 MAML2

Column: elife-59629-supp3.xlsx-Supplementary_file_3-DE_KEGEL_list_6_of_1014_genes
Genes (6): KRI1 WDR18 RPN2 AQP7 GJA3 PUF60

Column: elife-59629-supp3.xlsx-Supplementary_file_3-PYATNITSKIY_list_5_of_91_genes
Genes (5): PCDHGA12 GJB4 CRISPLD2 SLC9A3 SLC45A1
